Source: Rummagene, which extracts columns of genes from supplementary tables. Genes are given as human symbols even where the study used another organism, and not in the table's order.

Genes (8): ADORA2B ITGA5 MEP1A NOD2 P2RX4 RIPK2 SERPINE1 SLC7A1
Column: Table_4.xlsx-Sheet1-Gene; Table_3.xlsx-drugCor-Primers_for_detection_prognostic_genes_Producted_by_TsingKe_Biological_Technology; Table_5.xlsx-Sheet1-Protein
Caption: The results of correlation analysis of the prognosis gene expression and chemotherapy drug sensitivity  Click here for additional data file

Genes (200): ABCA1 ABI1 ACVR1B ACVR2A ADGRE1 ADM ADORA2B ADRM1 AHR APLNR AQP9 ATP2A2 ATP2B1 ATP2C1 AXL BDKRB1 BEST1 BST2 BTG2 C3AR1 C5AR1 CALCRL CCL17 CCL2 CCL20 CCL22 CCL24 CCL5 CCL7 CCR7 CCRL2 CD14 CD40 CD48 CD55 CD69 CD70 CD82 CDKN1A CHST2 CLEC5A CMKLR1 CSF1 CSF3 CSF3R CX3CL1 CXCL10 CXCL11 CXCL6 CXCL8 CXCL9 CXCR6 CYBB DCBLD2 EBI3 EDN1 EIF2AK2 EMP3 EREG F3 FFAR2 FPR1 FZD5 GABBR1 GCH1 GNA15 GNAI3 GP1BA GPC3 GPR132 GPR183 HAS2 HBEGF HIF1A HPN HRH1 ICAM1 ICAM4 ICOSLG IFITM1 IFNAR1 IFNGR2 IL10 IL10RA IL12B IL15 IL15RA IL18 IL18R1 IL18RAP IL1A IL1B IL1R1 IL2RB IL4R IL6 IL7R INHBA IRAK2 IRF1 IRF7 ITGA5 ITGB3 ITGB8 KCNA3 KCNJ2 KCNMB2 KIF1B KLF6 LAMP3 LCK LCP2 LDLR LIF LPAR1 LTA LY6E LYN MARCO MEFV MEP1A MET MMP14 MSR1 MXD1 MYC NAMPT NDP NFKB1 NFKBIA NLRP3 NMI NMUR1 NOD2 NPFFR2 OLR1 OPRK1 OSM OSMR P2RX4 P2RX7 P2RY2 PCDH7 PDE4B PDPN PIK3R5 PLAUR PROK2 PSEN1 PTAFR PTGER2 PTGER4 PTGIR PTPRE PVR RAF1 RASGRP1 RELA RGS1 RGS16 RHOG RIPK2 RNF144B ROS1 RTP4 SCARF1 SCN1B SELE SELENOS SELL SEMA4D SERPINE1 SGMS2 SLAMF1 SLC11A2 SLC1A2 SLC28A2 SLC31A1 SLC31A2 SLC4A4 SLC7A1 SLC7A2 SPHK1 SRI STAB1 TACR1 TACR3 TAPBP TIMP1 TLR1 TLR2 TLR3 TNFAIP6 TNFRSF1B TNFRSF9 TNFSF10 TNFSF15 TNFSF9 TPBG VIP
Column: Table_1.xlsx-Sheet1-Gene_Symbol
Caption: inflammatory response-related genes were found in the Molecular Signatures database and provided in the **Supplementary Table 1**  The 200 inflammatory response-related genes  Click here for additional data file

Paper: PMC8019928
